Paper: PMC10262763
Gene lists read by software from the paper's tables and supplementary files (Rummagene). Names were converted to human gene symbols, whatever the organism studied; row order is not kept.

Column: KAUP_A_2150003_SM6193.docx-0-ID
Caption: Supplemental Material  Click here for additional data file
Genes (7): FOXO4 FOXO6 STAT4 GLI1 FOXO3 GLI4 TFEB

Column: KAUP_A_2150003_SM6193.docx-3-Primer_sets_used_in_qRT-PCR_experiments
Caption: Supplemental Material  Click here for additional data file
Genes (10): SKP2 LAMP3 TFEB GAPDH MAP1LC3B BLOC1S1 ATG16L2 WIPI1 FOXO3 COPS3
